Gene lists read by software from the paper's tables and supplementary files (Rummagene). Names were converted to human gene symbols, whatever the organism studied; row order is not kept.

Genes (20): APC, ATM, BRAF, CDKN2A, CSMD3, EGFR, FAM135B, FAT1, KMT2D, KRAS, LRP1B, NFE2L2, NOTCH1, PIK3CA, PTEN, PTPRB, PTPRD, ROBO2, STK11, TP53
Column: 41598_2024_57057_MOESM1_ESM.pdf-1-Gene

Paper: PMC10958018
